Gene lists read by software from the paper's tables and supplementary files (Rummagene). Names were converted to human gene symbols, whatever the organism studied; row order is not kept.

Genes (18): CCL2, CCL3, CCR2, CCR5, CD69, CDC20, CXCL1, CXCL10, CXCL2, CXCL5, IL15, IL18, IL6, TBX21, TLR2, TLR4, TLR9, TNF
Column: KGMI_A_2281014_SM4707.docx-0-Gene_name
Caption: Supplementary file.docx  Click here for additional data file

Paper: PMC10730232
